Paper: PMC10942501
Source: Rummagene, which extracts columns of genes from supplementary tables. Genes are given as human symbols even where the study used another organism, and not in the table's order.

Column: nihpp-2024.03.05.24303792v1.nxml-Table_1-Gene
Genes (13): ABCD1, AGL, AGRN, ALMS1, COL5A1, DBT, FANCD2, FGA, HPRT1, HPS1, HYDIN, NSD1, TP53

Column: media-2.xlsx-Table_S7-Unnamed_11
Genes (233): ABCC11, ABO, ACAN, ADARB1, ADGRE2, ADGRL1, ADH1B, ADIPOQ, AFF2, AGRN, ALDH18A1, ALG12, APC, ARMS2, ATP11A, ATXN3, BARD1, BBS4, BBS5, BLTP1, BMPR2, C18orf32, C7, CACNA1I, CBS, CCL11, CCL5, CD209, CD36, CD59, CDC42, CEL, CFAP298, CFAP45, CFHR5, CHD7, CISD2, CLCN7, CLEC1A, CLN8, COL6A2, CR1, CREB3L3, CRPPA, CTC1, CTNNA3, CTSB, CYBC1, CYP2D6, DIAPH1, DIP2B, DNAH10, DNAH11, DNAJC5, DONSON, DRD4, DSPP, EARS2, EGFR, EIF4A3, ESCO2, EVC, FAM149B1, FBXL3, FGA, FGF13, FGFR4, FKBP14, FLG, FLG2, FLI1, FMN2, FMR1, FRA10AC1, FSHR, FTO, FUT2, GATA5, GBA1, GFRA1, GGCX, GGPS1, GHR, GINS1, GIPC1, GIPC3, GNA11, GNB5, GP1BA, GPSM2, GRK1, GTF2H5, GTPBP3, GYPC, HBA1, HBA2, HBB, HBD, HBG1, HBG2, HCN1, HECTD4, HP, IBA57, IFITM3, IFNAR1, IL21R, IMPG2, INF2, IQCE, KCNJ6, KCNMB1, KCNQ2, KDM4B, KIR3DL1, KLK4, KLLN, KRT10, KRT9, KYNU, LORICRIN, LPA, LRPAP1, LRRC32, LSS, MARCHF6, MASP2, MED13L, MLC1, MLYCD, MMP21, MOCS1, MPEG1, MS4A1, MS4A2, MSH4, MTAP, MTO1, MUC5B, MUC7, MYL9, MYO3A, NADSYN1, NDUFA10, NEB, NEFH, NEMF, NHEJ1, NIN, NLGN1, NOTCH1, NOTCH2NLC, NPRL3, NUP107, NUP155, OCA2, PCNT, PDCD10, PER3, PEX5, PKD1L1, PKHD1, PLD1, PLIN4, POPDC1, PRIM1, PSMC1, PTGIS, PYCR1, QRICH2, RBM28, RELN, RFWD3, RNASET2, RNF168, RP1L1, RPGR, RPS23, RSPO1, RSPO4, RTN4R, SBF2, SGSH, SH2B3, SH3TC2, SIK3, SKI, SLC11A2, SLC6A17, SLC6A19, SLC6A3, SLC9A3, SMN2, SNX10, SPTB, STAT5B, STOX1, TAF13, TAP2, TBC1D7, TBC1D8B, TCHH, TCTN3, TET3, TF, TLE6, TMC6, TMEM106B, TMEM132E, TNFRSF13C, TNIK, TNNI3K, TNNT3, TNXB, TOP6BL, TRIM44, TRIOBP, TTN, TUBB4A, TULP3, TXNDC15, UBE3A, USH2A, USP8, VPS4A, VPS53, WDR72, WRN, XIAP, XPR1, XYLT1, ZFHX3, ZMIZ1

Column: media-2.xlsx-Table_S8-Unnamed_4
Genes (43): AFF2, AR, ARX, ATN1, ATXN1, ATXN10, ATXN7, C9orf72, CACNA1A, CNBP, CSTB, DAB1, DLG3, DMPK, EIF4A3, FGF14, FOXL2, FXN, GIPC1, GLS, HTT, JPH3, MARCHF6, NOP56, NOTCH2NLC, PABPN1, PHOX2B, PPP2R2B, PRNP, RFC1, RILPL1, RUNX2, SAMD12, SOD1, TBP, TCF4, TNRC6A, TWNK, UBR1, VWA1, YEATS2, ZIC2, ZIC3

Column: media-2.xlsx-Table_S8-Unnamed_6
Genes (61): ABCD3, AFF2, AFF3, AR, ARX, ATN1, ATXN1, ATXN10, ATXN2, ATXN3, ATXN7, BEAN1, C9orf72, CACNA1A, CBL, CNBP, COMP, CSTB, DAB1, DIP2B, DMPK, EIF4A3, FGF14, FMR1, FOXL2, FXN, GIPC1, GLS, HOXA13, HOXD13, HTT, JPH3, LRP12, MARCHF6, NIPA1, NOP56, NOTCH2NLC, PABPN1, PHOX2B, PPP2R2B, PRDM12, PRNP, RAPGEF2, RFC1, RILPL1, RUNX2, SAMD12, SOX3, STARD7, TBP, TBX1, TCF4, THAP11, TNRC6A, VWA1, XYLT1, YEATS2, ZFHX3, ZIC2, ZIC3, ZNF713

Column: media-2.xlsx-Table_S8-Unnamed_45
Genes (49): AFF2, AR, ATN1, ATXN1, ATXN10, ATXN2, ATXN3, ATXN7, BEAN1, CACNA1A, CBL, CNBP, COMP, DAB1, DIP2B, DMPK, FGF14, FMR1, FOXL2, FXN, GIPC1, GLS, HOXD13, HTT, JPH3, LRP12, MARCHF6, NIPA1, NOP56, NOTCH2NLC, PABPN1, PHOX2B, PPP2R2B, PRDM12, RAPGEF2, RFC1, RILPL1, RUNX2, SAMD12, SOX3, STARD7, TBP, TBX1, TCF4, TNRC6A, XYLT1, YEATS2, ZIC2, ZIC3

Column: media-2.xlsx-Table_S8-Unnamed_46
Genes (50): AFF2, AR, ATN1, ATXN1, ATXN10, ATXN2, ATXN3, ATXN7, BEAN1, CACNA1A, CNBP, COMP, CSTB, DAB1, DIP2B, DMPK, EIF4A3, FMR1, FOXL2, FXN, GIPC1, GLS, HOXD13, HTT, JPH3, LRP12, MARCHF6, NIPA1, NOP56, NOTCH2NLC, PABPN1, PHOX2B, PPP2R2B, PRDM12, PRNP, RAPGEF2, RFC1, RUNX2, SAMD12, SOX3, STARD7, TBP, TBX1, TCF4, TNRC6A, VWA1, XYLT1, YEATS2, ZIC2, ZIC3

Column: media-2.xlsx-Table_S10-Unnamed_10
Genes (44): ABCA13, ASRGL1, ATF7IP2, BCAT1, CALHM6, CPLANE1, CYTL1, DIP2C, DTX1, DYNC2I1, FANCC, GABRA2, GAL3ST1, GNG7, GPR83, KIAA2012, LPCAT1, MAEA, MBD1, MPL, MTLN, PAX8, PLAGL1, PLEKHM3, PLSCR2, PNMA8B, RASGEF1C, RNH1, RUNX1, SLC29A3, SNU13, SULT1A1, TINAGL1, TMEM175, TRAPPC9, TRIM61, TRIM68, TUBGCP5, UCKL1, WNT3, ZFP36L1, ZNF124, ZNF331, ZNF835

Column: media-2.xlsx-Table_S10-Unnamed_17; media-2.xlsx-Table_S10-Unnamed_19
Genes (82): ABCA13, ADI1, AKAP10, ANKMY1, ASTE1, ATF7IP2, ATG9B, ATP2C1, ATP5IF1, BCAT1, CCDC185, CFAP53, CYTL1, DENND3, DHRS4, DIP2C, DLGAP2, DNAJC5, DTX1, DUSP4, DYNC2I1, ERICH1, F11, FANCC, FGGY, GABRA2, GAL3ST1, GNG7, GPR83, HDDC3, HLA-DPA1, HLA-DPB1, HOOK1, HOXB3, HOXB4, KASH5, KIAA2012, LDHAL6A, LDHC, LPCAT1, LRFN5, LRRC49, MAEA, MAMSTR, MAN2A2, MBD1, MEST, MICU3, NEK11, NOS3, OR10P1, PAX8, PES1, PLAGL1, PLSCR2, PNMA8B, RASGEF1C, RASIP1, RUNX1, SARM1, SH2D4B, SIX1, SLC45A4, SLC46A1, SRGAP2C, SULT1A1, THAP10, TNRC6C, TRIM61, TSPAN14, TUBGCP5, TULP4, UCKL1, UNC45A, WNT3, YTHDF2, ZNF124, ZNF57, ZNF713, ZNF77, ZNF814, ZNF835
